Paper: PMC7239855
Gene lists read by software from the paper's tables and supplementary files (Rummagene). Names were converted to human gene symbols, whatever the organism studied; row order is not kept.

Column: 41598_2020_65421_MOESM1_ESM.xlsx-Sheet1-Target_Gene
Caption: Supplementary Information
Genes (28): RPS6KA5, MAPK7, MAPK11, MAPK14, MAPK9, MAPK1, RPS6KA4, MAP3K9, MAP3K7, RPS6KA3, MAP2K1, MAP3K14, MAP3K11, MAP4K3, MAP3K4, MAP3K12, BRAF, MAP2K6, MAP3K2, MAPK3, MAP3K5, MAP2K3, MAP2K7, MAP4K4, RPS6KA1, RAF1, MAPK13, MAPK8

Column: 41598_2020_Article_65421.nxml--Gene_Symbol
Caption: genes were assessed by Mirtarbase and lncBase to find miRNA and lncRNA associations. Table **2**  The potential lncRNA-miRNA-MAPK genes interaction based on our study designMAPK14RAF1MAPK1MAP2K1MAPK9MAP4K4MAP3K9MAP3K2MAP3K12MAP3K11MAP2K4MAPK3MAPK7MAP3K5BRAFMAP3K8MAPK8RPS6KA4MAP2K3RPS6KA1MAP3K14MAP2K6MAP3K10RPS6KA5MAP3K4RPS6KA3MAPK11MAPK13MAP3K7MAP4K3MAP2K7
Genes (31): RPS6KA4, MAP3K14, MAPK9, MAP3K2, MAPK14, RPS6KA3, MAP2K1, BRAF, MAPK7, MAP2K4, MAP3K7, RPS6KA1, MAP2K6, MAP2K7, MAPK3, MAPK1, RAF1, MAP4K3, MAP3K11, MAPK8, RPS6KA5, MAP3K4, MAPK13, MAP3K5, MAP3K8, MAP3K12, MAPK11, MAP3K10, MAP2K3, MAP3K9, MAP4K4
